Paper: PMC12000411
Source: Rummagene, which extracts columns of genes from supplementary tables. Genes are given as human symbols even where the study used another organism, and not in the table's order.

Column: 44318_2025_385_MOESM1_ESM.xlsx-Datase_EV1_List_of_d5_DE_genes-Dataset_EV1_List_of_DE_genes_in_MEIS_KO_at_d5_Genes_are_ranked_by_adjusted_p-value_with_a_cutoff_of_adj_p_0_05
Genes (423): ABCB11, ACSL1, ACSS3, ACTA2, ACTL8, ADAM19, ADAMTS18, ADRB3, AK5, AKAP4, ALOX15, ALOX15B, ANKRD63, ANXA3, ANXA8, AOC3, AOX1, APOBEC3C, APOBEC3F, APOBEC3G, APOBEC3H, APOL2, ARHGAP24, ARHGAP25, ARHGAP36, ARHGAP44, ARID3B, ARL4C, ART5, ARVCF, ASIP, ATP6V0A4, ATP6V0E2, ATP6V1B1, B3GAT2, BAALC, BACE1, BAIAP2L1, BHMT, BIK, BMF, BMP4, BNC1, BNC2, BTN1A1, C1QTNF1, C1orf226, C6orf141, CA3, CACNA1D, CACNG4, CADM1, CAMK1G, CAMK2A, CAMK2G, CAV1, CCDC141, CCDC3, CCKBR, CCN1, CCND2, CCR7, CD24, CD244, CD300A, CD300E, CD36, CD82, CDC20B, CDC42EP3, CDH22, CDH3, CDKN2A, CDKN2B, CELF2, CEMIP2, CHI3L2, CHRM4, CHST9, CIMAP1B, CLCNKB, CLMN, CNTN2, CNTNAP4, COL13A1, COL1A1, COL22A1, COL6A3, CORIN, CPM, CREB3L3, CREG1, CRISPLD2, CSRP1, CSRP2, CTHRC1, CTTNBP2, CXCR4, CXXC4, CYB5D1, CYFIP2, DCN, DGKB, DGKI, DLX5, DNAH2, DNAJC5G, DOK6, DOP1B, DPYSL3, DUSP4, DYSF, EBF2, EBF3, EFNB1, EFNB3, ELMO1, EML6, EMP2, ENC1, ENDOU, ENOX1, EOMES, EPAS1, EPHA2, ESM1, ETV5, EYA1, FABP7, FAM78A, FAXDC2, FERMT2, FGF12, FGF8, FGFR2, FHOD3, FIGNL2, FITM2, FOSL2, FOXB2, FOXC1, FOXC2, FOXD2, FZD7, GADL1, GATA6, GDF6, GDF7, GNPNAT1, GPR141, GPR155, GRAP2, GREM1, GRIA3, GRID1, GSX2, GUCY1A1, GUCY1B1, HAPLN3, HCAR1, HERC6, HEY1, HLA-DQA2, HLA-DRB1, HLA-DRB5, HLX, HOXB1, HOXB2, HPSE2, HS3ST1, HS6ST2, HSPB7, HTR4, ICA1, IGFBP7, IGSF10, IKZF2, IL1RN, IRAK2, IRF1, ISM2, JUN, KANK4, KCNAB3, KCNH1, KCNJ3, KCNJ9, KCNMA1, KCTD12, KDM6B, KHK, KIAA1217, KIAA2012, KLHL14, KRT16, KRT17, KRT9, LAMP5, LAYN, LHX1, LIN7A, LNX1, LRIG3, LRMDA, LRP11, LRP1B, LRRC4, LRRN4, LURAP1L, LYN, LYSMD2, MAB21L2, MAMDC2, MAN1A1, MAP1B, MAPK10, MARCHF3, METTL24, MICAL2, MMP11, MOV10L1, MPPED2, MS4A8, MSX1, MT1E, MT2A, MT3, MTUS2, MUSK, MYH6, MYL4, NAT8, NBL1, NCALD, NCOR2, NDNF, NETO1, NFATC1, NFKBIZ, NGEF, NHERF1, NID2, NIPAL4, NKX2-3, NME8, NMNAT3, NOS2, NPNT, NPR3, NRG1, NRGN, NRIP2, NRIP3, NRP1, NSG1, NSG2, NTN4, NTRK2, OLFM3, OSR2, OXGR1, P2RY6, PACSIN1, PANX2, PAQR8, PARM1, PARP12, PAX2, PBX3, PCDH10, PDE1B, PDE3A, PDE4A, PDE4DIP, PDZRN3, PFKFB3, PGAP4, PGM5, PHETA2, PKDCC, PKHD1L1, PKNOX2, PLAAT4, PLAT, PLAU, PLB1, PLCB2, PLEK2, PLEKHA2, PLEKHG1, PLN, PLPPR4, PLSCR5, PMEL, PMP22, PNOC, PPFIA2, PPP1R13B, PPP1R1A, PRDM6, PRMT2IP, PRR15, PRRX1, PSAPL1, PSD, PSMB8, PTGDR, PTGIS, PTK2B, PWWP3B, PYGM, RAB37, RAMP1, RASSF5, RASSF6, RDH10, RELN, RERG, RFTN1, RGS4, RGS5, RHOU, RHOXF1, RIPOR2, RIPPLY1, RND1, RNF152, RNF17, ROBO2, ROR1, ROR2, RSPO3, RSPO4, RTN4RL1, RXRG, S1PR1, SAMD3, SCD5, SCN4B, SCRG1, SCUBE1, SCUBE2, SEMA3C, SEMA5A, SH3RF2, SHISA2, SIX1, SIX2, SIX4, SLC17A8, SLC1A4, SLC22A23, SLC28A3, SLC30A3, SLC37A2, SLC39A8, SLC5A7, SLC6A2, SLC8A3, SLITRK3, SMIM28, SMOC1, SMYD1, SOWAHA, SOX18, SOX6, SP110, SPECC1, SPINK4, SPOCK3, SPSB4, SPX, ST3GAL1, ST7, STAC, STX11, SVEP1, SYNDIG1L, SYNE3, SYNPO, SYT9, TAFA4, TAPBP, TAPBPL, TBX2, TBX3, TBX4, TBX5, TCF21, TFAP2A, TGFB2, THY1, TMEM132E, TMEM35A, TMT1A, TNFAIP3, TNFRSF11B, TNFSF9, TNNI1, TNNT2, TOX, TPM1, TRAF3IP3, TRIM54, TRIM55, TSC22D3, TWIST1, TYRP1, UBA7, UBASH3B, UNC45B, USP27X, UTS2R, VAX1, VIM, WASF1, XIRP1, ZFPM1, ZNF132, ZNF503, ZNF703, ZNF750, ZNF804A
